Paper: PMC10960411
Gene lists read by software from the paper's tables and supplementary files (Rummagene). Names were converted to human gene symbols, whatever the organism studied; row order is not kept.

Column: 12915_2024_1866_MOESM8_ESM.pdf-0-gene
Genes (41): AIF1, ALOX5, BASP1, C3, CD14, CD40LG, CD83, CD93, CEBPD, CLDN1, CSF1R, CSTA, CTSH, CX3CR1, CXCL16, FCER1A, FCER1G, FCGR2A, FGR, GSN, HCK, HLA-DQA2, ICOS, IGSF6, ITGAX, JDP2, LITAF, LYN, MNDA, MRC1, PDGFB, PLXDC2, PPIF, PTGS2, PTPRE, RAB31, SAT1, SLC43A2, SPI1, TIMP2, VEGFA

Column: 12915_2024_1866_MOESM8_ESM.pdf-1-ENSG00000011600
Genes (44): ACTB, ASAH1, B3GNT5, C5AR1, CCL3L3, CCL4L2, CD1C, CD63, CD74, CREG1, CSF3R, CST3, CTSZ, CXCL8, FCGRT, FTL, G0S2, GLUL, GRN, HAVCR2, HLA-DPA1, HLA-DPB1, HLA-DQA1, HLA-DRA, HLA-DRB1, IFI6, IL1B, IL1RN, IRF8, KLF4, LILRA5, LST1, LYZ, OLR1, PEA15, PLAUR, PLEK, PSAP, RGS2, S100A8, SERPINA1, SFTPB, THBD, TLR2

Column: 12915_2024_1866_MOESM8_ESM.pdf-2-ENSG00000198223
Genes (43): ADAMDEC1, ALDH2, APLP2, ARRDC4, ATF3, BCL2A1, BTK, C1QB, CCDC170, CD1A, CKB, CLEC5A, CREB5, CXCR2, DUSP1, F13A1, FILIP1L, FPR1, GSTP1, HLA-DMB, HLA-DQB2, HSPA1A, HSPA1B, HSPA6, ITGAM, LTB, MARCKS, MS4A6A, NCF2, NDRG2, NID1, OSCAR, PLAU, PLD4, RRBP1, S100A11, S100B, SIRPA, SPINT2, SPON2, SYK, TACSTD2, TMEM176A

Column: 12915_2024_1866_MOESM8_ESM.pdf-3-ENSG00000081041
Genes (42): ANXA5, APOBEC3A, C1orf54, CCL4, CEBPB, CLIC4, COXFA4L3, CTSB, CTSC, CTSS, CYBB, EGR1, EPB41L3, ETS2, GPR84, GPX1, HCAR2, IFITM3, LPCAT1, LPCAT2, MMP12, MS4A4A, NAMPT, NFKBIA, NPC2, NPL, NR4A3, PECAM1, PKIB, PLBD1, PTAFR, PTX3, RAB20, RIPK2, S100A9, SERPINB9, SLC15A3, SLCO2B1, SWAP70, TNFAIP2, TREM1, YWHAH

Column: 12915_2024_1866_MOESM8_ESM.pdf-4-ENSG00000178719
Genes (43): ALOX5AP, ALPL, AP1S2, CCDC88A, CCRL2, CD86, CLEC10A, CLEC7A, CMTM2, CSF2, CSF2RB, EGLN3, FCGR3A, GAS1, GDF15, HERPUD1, HLA-DMA, IER3, IGSF21, IL1A, ITM2A, LY86, MAFF, MEF2C, MFSD1, MXD1, NRP1, PDLIM7, PIGR, PPT1, PTGS1, PTMS, PXDC1, RHOB, RNF130, RNF144B, S100A6, SLC11A1, SYNGR2, TGFBI, TPSB2, TRIB1, VCAN

Column: 12915_2024_1866_MOESM8_ESM.pdf-5-ENSG00000204252
Genes (43): ACSL1, ACTN1, ADGRE2, ADM, ALCAM, ANPEP, ANXA2, ARL5B, ATP6V1B2, AXL, CD1E, CD300LB, CENPF, CPVL, CSTB, CTSD, CXCL1, DSE, EREG, FBP1, FKBP1A, GADD45B, GATA2, GPX3, GZF1, HK2, HMOX1, IER5, LGMN, MGP, NAPSA, NFKBID, NRARP, PLD3, PPP1R15A, SGK1, SGO2, SMIM14, SOX2, STX11, SUCNR1, THEMIS2, TMEM176B

Column: 12915_2024_1866_MOESM8_ESM.pdf-6-ENSG00000125740
Genes (44): ABL2, APOE, ATF5, C1QC, CD40, CD59, CKS2, COL7A1, DSC2, ELF3, FBXL22, FSCN1, GLA, GNB4, HBEGF, HLA-DQB1, ID3, IL4I1, IL6, INHBA, JAML, LAIR1, MMP2, MX2, P2RY13, PAPSS2, PLEK2, RASSF4, RNF122, RTN1, SCARB2, SCGB3A2, SEMA7A, SERPING1, SFTPA2, SHTN1, SLAMF7, SLC15A4, SLPI, TCF4, TIMP1, TNFSF15, VSIG4, ZNF385A

Column: 12915_2024_1866_MOESM8_ESM.pdf-7-ENSG00000148346
Genes (43): ACSL4, AFF2, C1QA, CAPG, CCL18, CCL22, CD24, CD300LF, CDKN1A, CLIC2, CPM, CTSL, CXCL17, DPYSL2, DSTN, DUSP2, DUSP5, EGR3, EPOP, ERRFI1, FMNL2, FPR3, GATA3, GNAO1, HLF, IGFL2, INSIG1, LAMP3, LGALS1, LILRB2, LIPA, LTF, MS4A7, NINJ1, PHACTR1, PRCP, RNASE1, SERPINB1, SLC7A5, SPRED1, TXN, VASH1, YBX3

Column: 12915_2024_1866_MOESM8_ESM.pdf-8-ENSG00000144802
Genes (43): A2M, ABCA1, ATP1B1, B3GNT7, BHLHE41, CCL7, CD36, CHMP1B, CLU, COLEC12, CXCL10, EMP1, EPAS1, EPB41L2, FCN1, FN1, HSPB1, IFI27, IL2RA, ITM2C, KIT, KLRD1, KYNU, LTA4H, MARCO, MSC, MSR1, NCOA7, NKG7, OLFML3, OTUD1, PADI2, PHLDA2, RALGPS2, SELENBP1, SFTPA1, SLAMF8, SLC16A10, SLC8A1, SOX8, SULF2, VMP1, ZNF703

Column: 12915_2024_1866_MOESM8_ESM.pdf-9-ENSG00000169413
Genes (43): ADAM28, APOC1, ARHGAP10, ATP1B3, BTG2, CALCRL, CCDC50, CCL2, CD9, CDKN1C, CHST2, CIT, CTLA4, CXCR6, ETV3, FCGBP, FCGR2B, GAL3ST4, IL1R2, LRG1, MCEMP1, MGLL, MKI67, MMP14, MMP9, MPP1, MS4A2, NCAPG, OSM, PMP22, PRSS23, RGS1, SCX, SH2B3, SLC29A1, SNAI1, TGM2, TM4SF1, TNFSF9, TPSAB1, TUBB, TXNIP, ZFAND2A

Column: 12915_2024_1866_MOESM8_ESM.pdf-10-ENSG00000141543
Genes (43): ANKRD22, APP, AQP9, AREG, BAG3, BANK1, C11orf96, C1orf162, CCR7, CD163, CH25H, EMILIN2, ENC1, FADS1, FRMD4B, GM2A, GPAT3, GPR157, KLK1, KLRF1, LAIR2, LGALS3BP, LIMS1, LTA, MAF, MAFB, MARCKSL1, MMP19, MPEG1, NAF1, NLRP3, PMAIP1, PRF1, RAB7B, RCAN1, SDC4, SLC7A11, SPP1, SSR4, TFPI2, TNFSF13B, TUBB6, VIM

Column: 12915_2024_1866_MOESM8_ESM.pdf-11-ENSG00000131724
Genes (42): ACP5, ADAP2, AGR2, AKAP5, ALPK3, ANXA1, AP5S1, ATP1B2, CA2, CBFA2T3, CFD, CLEC4E, COL1A2, COL6A3, CPEB4, CPNE3, CR2, CSF1, CXCL3, DAB2, DHCR24, DLL1, EFNA1, GADD45A, HLA-DRB5, IFIT2, KCTD12, LGALS3, LRRN3, MCM4, NAAA, NET1, NTRK2, PLK2, PRDX5, SAMHD1, SLC25A37, STEAP4, TCIM, THAP2, TYMS, ZCCHC12

Column: 12915_2024_1866_MOESM8_ESM.pdf-12-ENSG00000060982
Genes (42): AGER, ATP6V0D2, CADM1, CALHM6, CD200, CPA3, CYP27A1, DERL3, DUSP6, EOMES, FABP3, FLT1, GEM, GNG4, GPRC5A, HGF, ID2, IFI44L, IFNG, IL3RA, ISG15, KCNN3, KLF6, KRT7, LDLRAD4, MX1, NFKB1, PID1, PLAC8, RAB30, RANBP2, RTKN2, SIGLEC1, STMN1, TFEC, TIMP3, TNFRSF11A, TOR3A, TSC22D1, VCAM1, VDR, WNT5A

Column: 12915_2024_1866_MOESM8_ESM.pdf-13-ENSG00000138185
Genes (41): ADA2, BATF, CD79A, CIRSR, CXCL14, CYP1B1, DMXL2, DST, EGR4, FAM43A, FCRL3, FOLR2, GNLY, GZMB, HES1, HSP90B1, HSPA5, IRF7, ITGA1, KIR3DL2, LIMCH1, LRRK1, NIPA1, NPTX2, OGFRL1, P2RX7, PGM2L1, PLTP, PTP4A3, SCD, SEC11C, SELL, SERPINF1, SESN3, SH2D1B, TFRC, TNFRSF4, TTN, XCL1, ZNF282, ZNF683

Column: 12915_2024_1866_MOESM8_ESM.pdf-14-ENSG00000150782
Genes (43): ALDH1A1, ALDH1A2, BIRC3, CASP9, CCL13, CCL8, CCR1, CD84, CHI3L1, CLEC12A, COBLL1, COL1A1, CPNE5, DEFB1, DNASE1L3, EGR2, FGFBP2, FGL2, GPNMB, GZMH, IGFBP4, IL13, LGALSL, LMCD1, LPL, LRP1, MT2A, PDGFA, PLA2G7, PRDX4, RGCC, RRAD, SDC1, SLC26A2, SMOX, SOCS3, SOX4, TNFRSF17, TNFSF14, TOP2A, TREM2, UCHL1, ZBTB10

Column: 12915_2024_1866_MOESM8_ESM.pdf-15-ENSG00000144476
Genes (43): ACHE, ASPM, CAMP, CD4, CHAC1, COL6A1, CRTAM, CXCL9, DNAJA4, FABP4, FCRL5, FUCA1, GLDN, GPR183, HAMP, HDC, HS3ST2, IKZF2, KCNJ2, KIF14, KIF23, KLRB1, LMO4, LPP, LY75, MAP1A, MT1E, MZB1, NUB1, PALLD, PDIA4, PLA2G2D, RRM2, S100P, SLC2A5, SPARC, SPIB, TBC1D4, TOX2, TPX2, TROAP, TSPAN13, VNN2

Column: 12915_2024_1866_MOESM8_ESM.pdf-16-ENSG00000158825
Genes (40): ACOT7, C2, CCL20, CCND1, CD69, CD79B, EBI3, FRZB, HTRA1, ICA1, IKZF4, KIF2A, KRT5, KRT86, LAD1, LAG3, LHFPL2, LIMA1, MS4A1, NCEH1, NRP2, NUPR1, PAX5, PDK4, PEG10, PRDM1, RALA, RASL11A, RBBP8, RFLNB, RNASE2, RND3, S100A4, SDC3, SMIM3, TNFRSF9, TNFSF10, UBE2J1, VPREB3, ZNF296

Column: 12915_2024_1866_MOESM8_ESM.pdf-17-ENSG00000120875
Genes (42): ACY3, AUTS2, CCL5, CD22, CD300E, CHML, COL3A1, COL6A2, CYP2S1, ENPP2, FAM110A, FASLG, GZMA, HIC1, IL26, ITGA5, ITGA6, JCHAIN, KIR2DL1, KIR2DL3, KIR2DS4, LILRB4, LMNA, LY9, MT1X, NCCRP1, NMRK1, NUSAP1, PCDH9, PLIN2, PPARG, RGS16, RUBCNL, SERPINE2, SERPINH1, SLC4A10, SNX10, TIAM1, TMIGD3, TNFAIP6, TNFSF4, TUBA4A

Column: 12915_2024_1866_MOESM8_ESM.pdf-18-ENSG00000170345
Genes (43): AKAP12, ANKRD33B, AQP3, ARC, AURKA, CD55, CENPE, CHGB, CHIT1, CTSK, CXCL5, DAPP1, F5, FAM20C, FOXP3, GFPT2, IL33R, IRF4, KATNBL1, KIR2DL4, LILRB5, MMP1, MT1G, NMB, OSR2, P2RY14, PIM2, POU2F2, PRRG4, PTGDS, SCN1B, SDS, SLC34A2, SLC40A1, SLCO5A1, ST6GAL1, STAP1, TGFB2, THBS1, TIGIT, TNF, VMO1, XCL2

Column: 12915_2024_1866_MOESM8_ESM.pdf-19-ENSG00000147889
Genes (40): ALAS1, BLK, CAV1, CDK1, CEP55, CHPF, CKAP4, CLNK, DHRS9, DLGAP5, FCGR1A, FCRLA, GBP1, HJURP, IDO1, IFIT3, IL17RB, IL23A, IL7R, JUN, KIF11, KIF15, LYPD3, MAGEH1, MME, MSX1, NDRG1, NUF2, PHLDA1, PRR11, RASD1, RDH10, RND1, RSAD2, SERPINE1, SLC39A8, TTK, UBE2QL1, USP51, ZFAT

Column: 12915_2024_1866_MOESM8_ESM.pdf-20-ENSG00000072571
Genes (41): AMPD1, BIRC5, CCNI2, CD8A, CHN1, CLDN4, DNAAF1, EBF1, EPHB6, FAM111B, FKBP11, GTSE1, HHEX, HSD17B13, IL1R1, KISS1R, KLRC1, LAYN, LDLR, LHFPL6, LRRC32, MDK, MYO7A, OASL, ODC1, PDLIM1, POU2AF1, PROX1, RBP4, RGS13, SDC2, SERPINB2, SHCBP1, SLC16A6, SPRY1, SSPN, TNIP3, TP53INP1, UBE2C, ZNF215, ZWINT

Column: 12915_2024_1866_MOESM8_ESM.pdf-21-ENSG00000164440
Genes (42): C4BPA, CLEC11A, CPED1, DUSP23, ENG, FA2H, FGD5, GAS6, GPR85, HAS1, HECW2, HNMT, HP, HPGDS, HSD17B14, IGFBP7, ITGA8, KIFC1, KMO, LMO2, MACC1, MPZL2, MYL9, NEB, NRGN, P2RX1, P3H2, PALD1, PARM1, PDLIM3, PKHD1L1, PLAG1, PNOC, RARRES1, SCGB3A1, SIGLEC10, SOX9, STXBP6, TIPE3, TMEM52B, TRPC6, WNT5B

Column: 12915_2024_1866_MOESM8_ESM.pdf-22-ENSG00000159450
Genes (43): ACVRL1, ANGPTL4, BRCA2, C19orf38, C5AR2, CD163L1, CDC42EP1, CFP, CRABP2, CYB5A, FAM20A, FZD1, GAS2L3, GOLM1, GPR34, HMGB3, HPGD, HS3ST1, ID1, JAG1, KCNMA1, LILRB1, LXN, MAP3K20, MERTK, MMP7, MYB, NRIP3, PCOLCE2, PDE2A, PDPN, PLA1A, SELENOP, SFTA2, TDRD6, TNFRSF10D, TNFRSF11B, TNFRSF21, TWIST1, UNC5B, WDFY4, WFDC2, ZNF503

Column: 12915_2024_1866_MOESM8_ESM.pdf-23-ENSG00000044459
Genes (40): AIF1L, ANXA3, ASPH, BCL2L14, BMP2, CEACAM6, CMKLR1, CRYM, CXCL12, CYP4F3, CYYR1, DGAT2, DSP, DYSF, EFEMP1, FBXO27, GBP5, HMGB2, HRH2, HSD11B1, ITSN1, KCNJ15, KRT17, LILRA1, LRRK2, NR1H3, PACSIN1, PERP, PPM1J, RASSF6, S100A16, SEMA3C, SIRPB1, SLC1A3, SLC2A6, TFPI, TLR4, TLR7, TNFRSF13C, TPM2

Column: 12915_2024_1866_MOESM8_ESM.pdf-24-ENSG00000102174
Genes (9): AR, CPLX1, GIMAP8, HOPX, NOTCH4, NREP, PGBD5, PLVAP, SUGCT

Column: 12915_2024_1866_MOESM9_ESM.pdf-0-Gene
Genes (42): ACTB, ALDH2, B3GNT5, BTK, CD1C, CD40LG, CD74, CTSH, CTSZ, CX3CR1, FCER1A, FCGRT, G0S2, HLA-DMB, HLA-DPA1, HLA-DPB1, HLA-DQA1, HLA-DQB2, HLA-DRA, HLA-DRB1, HSPA1A, HSPA1B, HSPA6, IGSF6, IRF8, KLF4, LPCAT1, LTB, MARCKS, NDRG2, NID1, NPC2, PDGFB, PKIB, PLAUR, PLD4, PPIF, PTPRE, PTX3, S100A11, SFTPB, TLR2

Column: 12915_2024_1866_MOESM9_ESM.pdf-1-ENSG00000104312
Genes (43): ACTN1, ADM, ANXA2, CD1E, CEBPB, CENPF, CLEC10A, CLEC7A, COL7A1, CSF2RB, CSTB, EGLN3, EREG, FBP1, FSCN1, GDF15, GPX3, HERPUD1, HK2, HLA-DMA, HLA-DOA, HLA-DQB1, IER3, IL1A, INHBA, JAML, MAFF, MGP, MXD1, NAPSA, NRARP, P2RY13, PDLIM7, PIGR, PLBD1, RNF130, SEMA7A, SGO2, SLC15A4, TGFBI, TIMP1, TPSB2, VCAN

Column: 12915_2024_1866_MOESM9_ESM.pdf-2-ENSG00000114450
Genes (42): ACSL4, ARHGAP10, ATP1B3, BTG2, CD300LF, CDKN1A, CKS2, CTLA4, CTSL, CXCL17, CXCR6, DPYSL2, DSC2, DUSP2, DUSP5, ERRFI1, FCN1, HLF, IL1R2, KIT, KYNU, MKI67, MMP14, MS4A2, MS4A7, NCAPG, PHACTR1, PHLDA2, PLEK2, RALGPS2, RNASE1, RTN1, SCGB3A2, SELENBP1, SLC7A5, SNAI1, TM4SF1, TPSAB1, TUBB, TXN, YBX3, ZFAND2A

Column: 12915_2024_1866_MOESM9_ESM.pdf-3-ENSG00000141543
Genes (39): ADA2, AGER, ATP1B2, BANK1, CASP9, CBFA2T3, CCR7, CD79A, CH25H, COL1A2, CPA3, CR2, CYP27A1, DEFB1, DERL3, FCRL3, GADD45A, GNG4, GPAT3, HGF, HLA-DRB5, KIR3DL2, KRT7, LDLRAD4, LRRN3, MCM4, NAF1, NIPA1, PMAIP1, SCD, SEC11C, SESN3, SLC7A11, SSR4, TFRC, TNFRSF11A, TUBB6, TYMS, ZNF282

Column: 12915_2024_1866_MOESM9_ESM.pdf-4-ENSG00000023445
Genes (42): ACOT7, ASPM, CCL13, CCL20, CD69, CD79B, CDA, CHAC1, CLEC12A, COL1A1, COL6A1, DNASE1L3, FCRL5, FRZB, FUCA1, HDC, HS3ST2, IKZF4, JCHAIN, KIF14, KIF23, KLRB1, KRT86, LAD1, LPL, MS4A1, MT2A, NCCRP1, NCEH1, NUPR1, PALLD, PAX5, RALA, RND3, RRM2, S100P, SMOX, SPIB, TNFRSF17, TOP2A, TPX2, TROAP

Column: 12915_2024_1866_MOESM9_ESM.pdf-5-ENSG00000137804
Genes (44): AKAP12, AQP3, AURKA, CD22, CDK1, CENPE, CEP55, CHIT1, CHML, CHPF, CKAP4, COL3A1, COL6A2, DLGAP5, FAM20C, GFPT2, HJURP, IRF4, ITGA5, ITGA6, KIF15, KIR2DL1, LMNA, LY9, LYPD3, MAGEH1, MSX1, NDRG1, NMB, NUF2, P2RY14, PIM2, PPARG, PTGDS, RUBCNL, SERPINE1, SERPINE2, SERPINH1, SLC34A2, STAP1, TNFAIP6, TTK, TUBA4A, XCL2

Column: 12915_2024_1866_MOESM9_ESM.pdf-6-ENSG00000136573
Genes (40): ANGPTL4, BIRC5, BRCA2, C4BPA, CNTLN, CPED1, DSP, FAM111B, FCRLA, GAS2L3, GOLM1, GTSE1, HMGB2, HMMR, HPGDS, HSD17B13, ID1, JAG1, KIF11, KIFC1, KRT17, MAP3K20, MERTK, OASL, PARM1, POU2AF1, PRR11, RGS13, S100A16, SCGB3A1, SELENOP, SFTA2, TLR7, TNFRSF13C, TP53INP1, TWIST1, UBE2C, WDFY4, WFDC2, ZWINT

Column: 12915_2024_1866_MOESM9_ESM.pdf-7-ENSG00000112378
Genes (14): AMPD1, ASPH, CYP4F3, FA2H, GIMAP8, HOPX, ITGA8, KCNJ15, P2RX1, SEMA3C, SHCBP1, SOX9, TPM2, TXLNB
